Paper: PMC12819441 (part 1 of 9)
Gene lists read by software from the paper's tables and supplementary files (Rummagene). Names were converted to human gene symbols, whatever the organism studied; row order is not kept.

Column: 10238_2025_Article_1985.nxml-Table_2-Unnamed_9
Genes (9): ABCF1, ABCG2, BANK1, GDF5, HLA-DQA1, IFT172, NFATC1, PREX1, RPGRIP1L

Column: 10238_2025_1985_MOESM1_ESM.xlsx-Table_S7-Table_S7_MAGMA_analysis_of_OA_with_information_from_GTEx_v8_data
Genes (1217): AANAT, ABCA10, ABCA6, ABCA9, ABCB9, ABCC8, ABCD3, ABHD12, ACER3, ACHE, ACKR3, ACSL6, ACTL8, ACTRT2, ADAM19, ADAMTS10, ADAMTS19, ADAMTS6, ADGRE5, ADGRL3, ADIRF, ADK, AGAP1, AGK, AGT, AHCY, AIFM2, AKR1A1, AKR1E2, AKTIP, ALAS1, ALMS1, ALS2CL, AMIGO3, ANHX, ANKFY1, ANKRD42, ANKRD9, ANO4, ANTXR2, ANXA2, ANXA3, ANXA9, AOC1, AOC3, AOPEP, AP1AR, AP3M1, APBB1, APC, APCDD1L, APOA1, APOL1, APPL1, APRT, AQP5, ARF3, ARFGAP2, ARHGAP15, ARHGAP29, ARHGEF15, ARHGEF25, ARVCF, ASAP3, ASB16, ASB17, ASCC2, ASIP, ASPDH, ASPHD1, ATAD2, ATG14, ATG5, ATIC, ATP10B, ATP2B1, ATP5F1B, ATP5PB, ATP6V0D2, ATP6V1D, AVPI1, AXDND1, AXIN1, B3GLCT, B4GALNT1, BABAM2, BACE2, BANP, BAP1, BBS1, BBX, BCCIP, BCR, BDNF, BECN1, BEND7, BHLHE40, BIN3, BLK, BMPER, BOD1L2, BORCS6, BPIFB4, BRWD1, BTG1, BUB1, C10orf120, C1QTNF2, C1QTNF9, C1orf162, C20orf173, C5orf46, C5orf47, C8orf76, C8orf88, C9orf50, CACNA1D, CACNA1I, CACNA2D2, CACNG3, CACYBP, CADM3, CADPS2, CALCB, CAMKK2, CAMKV, CAPN11, CAPN15, CAPN3, CARD6, CARHSP1, CASS4, CATSPERB, CAVIN2, CBLN2, CBX4, CBX8, CCAR2, CCDC12, CCDC125, CCDC126, CCDC17, CCDC184, CCDC87, CCDC90B, CCER1, CCK, CCKBR, CCNB1, CCNG2, CCRL2, CCS, CCT8, CD36, CD44, CD59, CD6, CDC37, CDC42SE2, CDCA4, CDCA7L, CDCP1, CDH10, CDH19, CDH8, CDHR4, CDK10, CDK7, CDKN1B, CDON, CEACAM19, CEBPB, CENPE, CENPH, CEP152, CEP250, CEP85L, CFAP119, CFAP157, CFAP298-TCP10L, CFAP36, CFAP95, CHDH, CHFR, CHKA, CHRM2, CHRNB2, CHST11, CIAO1, CIMAP1D, CKM, CLCN2, CLDN15, CLN5, CLPS, CLRN1, CNBD1, CNBD2, CNGB3, CNTLN, CNTN1, CNTNAP5, COL11A1, COL1A2, COL23A1, COL27A1, COL5A2, COL6A3, COMMD6, COQ10B, CORO1A, CORO1C, COX5B, COX7B2, CPEB2, CPNE1, CPNE2, CPNE4, CPNE7, CR2, CRADD, CRIP3, CRISPLD1, CRYZL1, CSF2, CSF2RB, CSNK1G2, CSTA, CSTPP1, CTC1, CTF1, CTLA4, CTNS, CTU2, CXCR2, CXXC5, CYB561D2, CYB5R2, CYP24A1, CYRIA, CYTH1, DAPK3, DAW1, DBN1, DBT, DCAF4L2, DCN, DCPS, DDB2, DDI2, DEDD2, DEFB136, DENND4A, DEPDC1, DES, DHRS3, DHRS7B, DHX32, DHX35, DICER1, DLG1, DLGAP5, DNAH1, DNAH17, DNAJC19, DNAJC5, DOC2A, DOCK10, DOCK7, DOCK9, DOHH, DPAGT1, DPP8, DPY19L4, DTHD1, DUS1L, DUSP11, DUSP2, DUSP6, DXO, DYNC1I1, EAPP, EBF1, EBF4, ECM1, EDDM13, EFHB, EFHD1, EHBP1L1, EIF2B4, EIF4E3, EIF4G1, ELMO2, ELMOD3, ELP6, EMC2, ENO1, ENOPH1, EPB41L1, EPHA10, EPHA8, EPHB6, EPM2A, ERF, ERG, ERGIC3, ERI1, ERICH2, ERICH3, ERLIN2, ESRRB, ETFA, ETV5, EVA1C, EXD2, EXD3, EXO5, EYS, EZR, F3, FAAP20, FAM110C, FAM120A, FAM131A, FAM163A, FAM234A, FAM25A, FANK1, FARP1, FARP2, FASTKD5, FBP1, FBP2, FBXL16, FBXL3, FBXL5, FBXO22, FBXO34, FBXO4, FBXO6, FDXR, FGF18, FGF22, FHL3, FIMP1, FIS1, FIZ1, FLT3LG, FMN1, FMO4, FN1, FNIP1, FOXB2, FOXJ2, FOXJ3, FOXL1, FPR1, FPR2, FRAS1, FSTL5, FUS, FXYD4, FZD8, G2E3, GABPB1, GAL, GALNT10, GALNT13, GALNT16, GALNT4, GAPT, GART, GBGT1, GCK, GCM2, GDF5, GDPD3, GDPD4, GEN1, GFRA2, GHRH, GHRL, GIGYF2, GIMAP1, GIMAP2, GIMAP4, GIMAP6, GINS1, GLIS3, GLT1D1, GLT8D1, GLYCTK, GMPPB, GNAO1, GNAT1, GNRHR, GNS, GORASP2, GPBP1L1, GPR151, GPR19, GPR31, GPR83, GRAMD1A, GRIK5, GRINA, GRK6, GRM4, GRM6, GRSF1, GTF2H2C, GTF2IRD1, GTPBP2, GUCA2B, GUCD1, H1-1, H2AX, HACD3, HAPLN1, HASPIN, HAUS6, HCAR2, HDAC5, HDAC9, HDGF, HDLBP, HECTD2, HEMGN, HEMK2, HEPACAM2, HERC2, HERPUD2, HESX1, HEYL, HLA-DPA1, HMBS, HMG20A, HMGN1, HNRNPDL, HNRNPUL2, HOXB13, HOXC12, HPCAL4, HPSE2, HRH3, HSD3B2, HSPD1, HSPE1, HSPE1-MOB4, HSPH1, HYAL1, HYAL2, HYAL3, ICOS, IER3IP1, IFNAR1, IFNGR2, IFNL1, IFRD2, IFT25, IFT70A, IGDCC4, IL11, IL17D, IL2RA, IL3, IL31, ILF3, INO80D, INO80E, INPP5B, INPPL1, INSYN2B, INTS10, INTS14, IP6K1, IP6K3, IRX1, ISG20L2, ITGB8, ITIH3, ITIH4, ITLN2, ITPR1, ITPRIPL1, ITSN1, JAM2, JAM3, JMJD7, JMJD7-PLA2G4B, JRKL, KANSL3, KAT5, KAT6B, KATNAL1, KCNA1, KCNA4, KCNB2, KCND3, KCNE3, KCNH2, KCNJ13, KCNJ3, KCNK3, KCTD13, KDM7A, KEAP1, KGD4, KHDC1L, KHSRP, KIAA1549, KIAA1755, KIF18A, KIF23, KIF9, KLF16, KLHL18, KLHL27, KNDC1, KRT75, KRT82, KRT84, KRT85, KRTAP10-10, KRTAP12-1, KRTAP19-6, KRTAP5-9, KRTDAP, KYNU, LALBA, LAPTM4A, LAPTM5, LARP6, LARS1, LAX1, LBH, LCMT1, LCN15, LDHD, LEMD2, LGALS3, LGSN, LHPP, LINGO1, LINS1, LIPG, LMNTD1, LMOD3, LMX1B, LPAR2, LPAR3, LPCAT4, LPIN3, LRAT, LRIT3, LRP1, LRRC43, LRRC49, LRRC73, LRRN1, LTBP3, LTN1, LY6E, LY6G5C, LY6K, LYLDT1, LYRM9, LYSMD4, LYZL2, MADD, MAFK, MAGI1, MAN1A2, MANBAL, MAP2K1, MAP2K2, MAP2K6, MAP3K7CL, MAPK3, MAPKBP1, MARVELD1, MAST2, MATN1, MB21D2, MBP, MCL1, MCM6, MEGF11, MEPCE, METTL15, METTL21C, METTL25B, METTL3, MEX3C, MFAP3, MGAT3, MGME1, MINDY3, MIPOL1, MKRN3, MLLT10, MMACHC, MMRN2, MNAT1, MOB4, MON1A, MOSPD3, MPC1, MPHOSPH9, MRGPRE, MRGPRX2, MROH2B, MRPL11, MRPL20, MRPL24, MRPL4, MRPL46, MRPS11, MRPS14, MRPS23, MRTO4, MST1R, MTCL1, MTFMT, MTHFSD, MTMR11, MTMR9, MTRFR, MTSS2, MUSTN1, MYCBP2, MYH1, MYH2, MYH4, MYH8, MYL3, MYPN, MYT1, NADK, NAGK, NAMPT, NANS, NBEAL2, NCAM2, NCAPD3, NCAPH, NCOA2, NCOA3, NCR3, NCR3LG1, NDUFS4, NDUFV3, NF1, NFASC, NFXL1, NGEF, NGLY1, NINL, NIPAL4, NISCH, NKAIN1, NLRP2, NMRK2, NMUR1, NOS2, NOX4, NPAS4, NPB, NPHS2, NPIPB13, NPIPB4, NPPC, NQO1, NR1H3, NRG4, NRSN2, NSG2, NSL1, NT5DC2, NTMT1, NUCLEOLIN, NUDT21, NUDT6, NXN, NYAP1, OAF, OCLN, OGFOD2, OLFML2B, OMG, OPA3, OPN3, OPRD1, OPRL1, OR10G7, OR10S1, OR11A1, OR11H4, OR13D1, OR2C3, OR2G3, OR2H1, OR2L13, OR2L3, OR4F17, OR4M2B, OR4N2, OR4S1, OR51V1, OR52A1, OR52H1, OR5AR1, OR5AU1, OR5P2, OR5V1, OR7A10, OR7G1, OSBPL2, OSTM1, OVCH1, OVOL1, OVOL2, OXSM, P2RX5, P2RY6, PACSIN3, PAFAH1B2, PALS1, PALS2, PARVB, PAX5, PBX4, PCSK7, PDE1A, PDE4A, PDGFA, PDGFC, PDIA2, PDLIM4, PER1, PFKM, PGAP6, PHF2, PHF7, PHKG2, PIAS4, PID1, PIEZO1, PIGN, PIK3R3, PIK3R4, PILRA, PILRB, PITPNM2, PLA2G2A, PLA2G4B, PLA2G4E, PLAC8L1, PLAGL2, PLBD1, PLCG1, PLCXD3, PLEKHG1, PLIN2, PLOD2, PLOD3, PMF1, PMF1-BGLAP, PNLIPRP1, PNMA8A, PNMA8B, PNP, POC1B-GALNT4, POLH, POLQ, POLR1A, POLR1C, POLR2G, POLR2H, POM121L2, PON2, POU2F2, POU2F3, PPCDC, PPFIBP2, PPIP5K2, PPM1M, PPP1R9B, PPP4C, PPP4R1, PPP6R1, PRCC, PRDM11, PRDM15, PRDM5, PRKCI, PRMT8, PROK2, PROKR2, PRORP, PRPF3, PRPF38B, PRR7, PRRC2C, PRUNE1, PSD3, PSKH2, PSMG1, PSMG4, PSTPIP1, PTBP1, PTBP3, PTGDR2, PTH1R, PTP4A3, PTPN13, PTPN23, PUM2, PXYLP1, PYDC1, PYDC2, PYGB, PYGO2, PYROXD1, QRICH2, R3HDM1, RAB11A, RAB11FIP2, RAB11FIP4, RAB3GAP1, RAB6B, RABGAP1L, RABGGTA, RALBP1, RAMP3, RAPGEF6, RAPSN, RASL12, RBL2, RBM14-RBM4, RBM4, RBM4B, RBM5, RBM6, RCAN2, RCN2, RDH14, REEP5, RERE, REV3L, RFESD, RFTN2, RFX3, RGMB, RGPD3, RGS21, RHOT2, RIBC2, RIMOC1, RIN2, RIOK2, RNASEH2C, RNF123, RNF40, ROPN1L, RPL13, RPL13A, RPL21, RPL23A, RPL26, RPL4, RPLP1, RPRD2, RRAGC, RRAGD, RRH, RSPH6A, RSPH9, RSPO4, RTN4IP1, RUSF1, RWDD2B, S1PR1, SACK1B, SAMD4B, SAMD5, SAMD9L, SAPCD1, SAXO1, SCAND1, SCAP, SCAPER, SCFD1, SCG5, SCGB3A2, SCN1B, SCN4A, SCYL1, SDC1, SEC13, SELENOO, SEMA3D, SEMA3F, SEMA3G, SENP1, SEPTIN2, SERPINA3, SERTM1, SETD2, SF3B1, SFRP5, SH2B2, SH2D2A, SH2D4A, SHISAL2A, SHPRH, SIDT2, SIGMAR1, SIK3, SIM1, SIPA1, SIRAL2, SIRPG, SIX4, SLBP, SLC12A9, SLC16A10, SLC1A1, SLC22A23, SLC22A4, SLC22A5, SLC22A7, SLC25A11, SLC25A23, SLC25A41, SLC25A44, SLC26A3, SLC26A7, SLC2A1, SLC35D1, SLC35E2B, SLC35H1, SLC37A3, SLC39A13, SLC45A3, SLC4A1AP, SLC51B, SLC5A3, SLC5A9, SLC60A2, SLC7A14, SLC9C2, SLMAP, SLX1A, SMC1B, SMIM19, SMNDC1, SNAI2, SNCG, SNORC, SNRNP200, SNRPB, SNRPE, SNX10, SNX20, SNX6, SOCS2, SOCS5, SORBS1, SOWAHB, SOX21, SPACA7, SPACDR, SPAG4, SPAM1, SPATA16, SPATA20, SPATA45, SPC25, SPDYE4, SPEF1, SPG21, SPG7, SPOCK3, SPP1, SRGAP3, SRP19, SRRT, SSH1, SSTR4, SSU72, ST3GAL4, ST6GAL2, STAB1, STARD6, STARD7, STAT6, STK25, SUDS3, SUGP2, SULT4A1, SUMF1, SV2A, SWAP70, SWSAP1, SYMPK, SYNPO, TAB1, TADA1, TAFA3, TAOK2, TAOK3, TARS2, TATDN2, TATDN3, TAX1BP3, TBK1, TBX20, TBX3, TBX6, TCF7L1, TCP10L, TENT2, TEX51, TGFA, TGFBR2, TGFBRAP1, TGM1, THAP10, THBS2, THEM6, THPO, THSD7B, TIFA, TINAGL1, TJAP1, TLCD3B, TLR5, TLR9, TMEM115, TMEM129, TMEM131L, TMEM147, TMEM18, TMEM183A, TMEM184A, TMEM200C, TMEM213, TMEM219, TMEM240, TMEM253, TMEM266, TMEM278, TMEM50A, TMEM50B, TMEM69, TMEM95, TMIE, TMPPE, TMTC4, TNFRSF11A, TNFRSF19, TNFRSF4, TNIP3, TNK1, TNNC1, TOB1, TOM1L2, TOP1, TOP2A, TOR1A, TOR1B, TOR3A, TOX4, TPK1, TPRKB, TRA2B, TRABD, TRAF3IP2, TRAIP, TRAPPC2B, TRDMT1, TRIM14, TRIM29, TRIM72, TRIM77, TRMT44, TRMT5, TRPM7, TRPS1, TRPV6, TSC22D4, TSEN15, TSHZ2, TSLIG2, TSPAN1, TSPAN12, TSPAN5, TTC7B, TTC9B, TTLL10, TULP3, TUSC2, TWF2, TYMP, UACA, UBA6, UBA7, UBALD2, UBB, UBE2D3, UBE2O, UBE2Q2, UBTF, UCHL3, UCP2, UFSP1, UGT2A1, UGT2A2, UMOD, UQCC1, UQCC2, UROS, USP1, USP16, USP50, USP7, USP8, VAC14, VAMP2, VCAM1, VCL, VGF, VLDLR, VPS25, VPS26B, VPS50, VRK3, WASHC2A, WDR19, WDR24, WDR4, WDR75, WDR82, WDR87, WDR90, WIF1, WIPF3, WNK4, WNT3, XPNPEP1, XPO5, XPOT, XRCC3, YIPF1, YIPF3, YKT6, YPEL3, YWHAB, YWHAE, YWHAH, YWHAZ, ZBED8, ZBTB3, ZCRB1, ZCWPW1, ZDBF2, ZDHHC13, ZDHHC23, ZFP30, ZFP69B, ZFYVE27, ZFYVE28, ZHX1, ZHX1-C8orf76, ZHX3, ZIK1, ZMYND10, ZNF10, ZNF100, ZNF132, ZNF140, ZNF202, ZNF207, ZNF24, ZNF268, ZNF280A, ZNF318, ZNF324, ZNF331, ZNF385D, ZNF396, ZNF397, ZNF433, ZNF473, ZNF519, ZNF540, ZNF570, ZNF571, ZNF573, ZNF607, ZNF613, ZNF616, ZNF641, ZNF71, ZNF74, ZNF793, ZNF816, ZNF830, ZNF878, ZNF891, ZNHIT1, ZNRD2, ZNRF4, ZRANB3, ZSCAN30, ZWILCH

Column: 10238_2025_1985_MOESM1_ESM.xlsx-Table_S7-Unnamed_9
Genes (1225): AANAT, ABCA10, ABCA6, ABCA9, ABCB9, ABCC8, ABCD3, ABHD12, ACER3, ACHE, ACKR3, ACSL6, ACTL8, ACTRT2, ADAM19, ADAMTS10, ADAMTS19, ADAMTS6, ADGRL3, ADIRF, ADK, AGAP1, AGK, AGT, AHCY, AIFM2, AKR1A1, AKR1E2, AKTIP, ALAS1, ALMS1, ALS2CL, AMIGO3, ANHX, ANKFY1, ANKRD42, ANKRD9, ANO4, ANTXR2, ANXA2, ANXA3, ANXA9, AOC1, AOC3, AOPEP, AP1AR, AP3M1, APBB1, APC, APCDD1L, APOA1, APOL1, APPL1, APRT, AQP5, ARF3, ARFGAP2, ARHGAP15, ARHGAP23, ARHGAP29, ARHGEF15, ARHGEF25, ARVCF, ASAP3, ASB16, ASB17, ASCC2, ASIP, ASPDH, ASPHD1, ATAD2, ATG14, ATG5, ATIC, ATP10B, ATP2B1, ATP5F1B, ATP5PB, ATP6V0D2, ATP6V1D, AVPI1, AXDND1, AXIN1, B3GLCT, B4GALNT1, BABAM2, BACE2, BANP, BAP1, BBS1, BBX, BCCIP, BCR, BDNF, BECN1, BEND7, BHLHE40, BIN3, BLK, BMPER, BOD1L2, BORCS6, BPIFB4, BRWD1, BTG1, BUB1, C10orf120, C17orf78, C1QTNF2, C1QTNF9, C1orf162, C20orf173, C5orf46, C5orf47, C8orf76, C8orf88, C9orf50, CACNA1D, CACNA1I, CACNA2D2, CACNG3, CACYBP, CADM3, CADPS2, CALCB, CAMKK2, CAMKV, CAPN11, CAPN15, CAPN3, CARD6, CARHSP1, CASS4, CATSPERB, CAVIN2, CBLN2, CBX4, CBX8, CCAR2, CCDC12, CCDC125, CCDC126, CCDC17, CCDC184, CCDC87, CCDC90B, CCER1, CCK, CCKBR, CCL18, CCNB1, CCNG2, CCRL2, CCS, CCT8, CD36, CD44, CD59, CD6, CDC37, CDC42SE2, CDCA4, CDCA7L, CDCP1, CDH10, CDH19, CDH8, CDHR4, CDK10, CDK7, CDKN1B, CDON, CEACAM19, CEBPB, CENPE, CENPH, CEP152, CEP250, CEP85L, CFAP119, CFAP157, CFAP36, CFAP95, CHDH, CHFR, CHKA, CHRM2, CHRNB2, CHST11, CIAO1, CIMAP1D, CKM, CLCN2, CLDN15, CLN5, CLPS, CLRN1, CNBD1, CNBD2, CNGB3, CNTLN, CNTN1, CNTNAP5, COL11A1, COL1A2, COL23A1, COL27A1, COL5A2, COL6A3, COMMD6, COQ10B, CORO1A, CORO1C, COX5B, COX7B2, CPEB2, CPNE1, CPNE2, CPNE4, CPNE7, CR2, CRADD, CRIP3, CRISPLD1, CRYZL1, CSF2, CSF2RB, CSNK1G2, CSTA, CSTPP1, CTC1, CTF1, CTLA4, CTNS, CTU2, CXCR2, CXXC5, CYB561D2, CYB5R2, CYP24A1, CYRIA, CYTH1, DAPK3, DAW1, DBN1, DBT, DCAF4L2, DCN, DCPS, DDB2, DDI2, DEDD2, DEFB136, DENND4A, DEPDC1, DES, DHRS3, DHRS7B, DHX32, DHX35, DICER1, DLG1, DLGAP5, DNAH1, DNAH17, DNAJC19, DNAJC5, DOC2A, DOCK10, DOCK7, DOCK9, DOHH, DPAGT1, DPP8, DPY19L4, DTHD1, DUS1L, DUSP11, DUSP2, DUSP6, DXO, DYNC1I1, EAPP, EBF1, EBF4, ECM1, EFHB, EFHD1, EHBP1L1, EIF2B4, EIF4E3, EIF4G1, ELMO2, ELMOD3, ELP6, EMC2, ENO1, ENOPH1, EPB41L1, EPHA10, EPHA8, EPHB6, EPM2A, ERF, ERG, ERGIC3, ERI1, ERICH2, ERICH3, ERLIN2, ESRRB, ETFA, ETV5, EVA1C, EXD2, EXD3, EXO5, EYS, EZR, F3, FAAP20, FAM110C, FAM120A, FAM131A, FAM163A, FAM234A, FAM25A, FAM25C, FANK1, FARP1, FARP2, FASTKD5, FBP1, FBP2, FBXL16, FBXL3, FBXL5, FBXO22, FBXO34, FBXO4, FBXO6, FDXR, FGF18, FGF22, FHL3, FIMP1, FIS1, FIZ1, FLT3LG, FMN1, FMO4, FN1, FNIP1, FOXB2, FOXJ2, FOXJ3, FOXL1, FPR1, FPR2, FRAS1, FSTL5, FUS, FXYD4, FZD8, G2E3, GABPB1, GAL, GALNT10, GALNT13, GALNT16, GALNT4, GAPT, GART, GBGT1, GCK, GCM2, GDF5, GDPD3, GDPD4, GEN1, GFRA2, GHRH, GHRL, GIGYF2, GIMAP1, GIMAP2, GIMAP4, GIMAP6, GINS1, GLIS3, GLT1D1, GLT8D1, GLYCTK, GMPPB, GNAO1, GNAT1, GNRHR, GNS, GOLGA6L1, GORASP2, GPBP1L1, GPR151, GPR19, GPR31, GPR83, GRAMD1A, GRIK5, GRINA, GRK6, GRM4, GRM6, GRSF1, GTF2H2C, GTF2IRD1, GTPBP2, GUCA2B, GUCD1, H1-1, H2AX, HACD3, HAPLN1, HASPIN, HAUS6, HCAR2, HDAC5, HDAC9, HDGF, HDLBP, HECTD2, HEMGN, HEMK2, HEPACAM2, HERC2, HERPUD2, HESX1, HEYL, HLA-DPA1, HMBS, HMG20A, HMGN1, HNRNPDL, HNRNPUL2, HOXB13, HOXC12, HPCAL4, HPSE2, HRH3, HSD3B2, HSPD1, HSPE1, HSPE1-MOB4, HSPH1, HYAL1, HYAL2, HYAL3, ICOS, IER3IP1, IFNAR1, IFNGR2, IFNL1, IFRD2, IFT25, IFT70A, IGDCC4, IL11, IL17D, IL2RA, IL3, IL31, ILF3, INO80D, INO80E, INPP5B, INPPL1, INSYN2B, INTS10, INTS14, IP6K1, IP6K3, IRX1, ISG20L2, ITGB8, ITIH3, ITIH4, ITLN2, ITPR1, ITPRIPL1, ITSN1, JAM2, JAM3, JMJD7, JMJD7-PLA2G4B, JRKL, KANSL3, KAT5, KAT6B, KATNAL1, KCNA1, KCNA4, KCNB2, KCND3, KCNE3, KCNH2, KCNJ13, KCNJ3, KCNK3, KCTD13, KDM7A, KEAP1, KGD4, KHDC1L, KHSRP, KIAA1549, KIAA1755, KIF18A, KIF23, KIF9, KLF14, KLF16, KLHL18, KLHL27, KNDC1, KRT75, KRT82, KRT84, KRT85, KRTAP10-10, KRTAP12-1, KRTAP19-6, KRTAP5-9, KRTDAP, KYNU, LALBA, LAPTM4A, LAPTM5, LARP6, LARS1, LAX1, LBH, LCMT1, LCN15, LDHD, LEMD2, LGALS3, LGSN, LHPP, LILRA3, LINGO1, LINS1, LIPG, LMNTD1, LMOD3, LMX1B, LPAR2, LPAR3, LPCAT4, LPIN3, LRAT, LRIT3, LRP1, LRRC43, LRRC49, LRRC73, LRRN1, LTBP3, LTN1, LY6E, LY6G5C, LY6K, LYLDT1, LYRM9, LYSMD4, LYZL2, MADD, MAFK, MAGI1, MAN1A2, MANBAL, MAP2K1, MAP2K2, MAP2K6, MAP3K7CL, MAPK3, MAPKBP1, MARVELD1, MAST2, MATN1, MB21D2, MBP, MCL1, MCM6, MEGF11, MEPCE, METTL15, METTL21C, METTL25B, METTL3, MEX3C, MFAP3, MGAT3, MGME1, MINDY3, MIPOL1, MKRN3, MLLT10, MMACHC, MMRN2, MNAT1, MOB4, MON1A, MOSPD3, MPC1, MPHOSPH9, MRGPRE, MRGPRX2, MRM1, MROH2B, MRPL11, MRPL20, MRPL24, MRPL4, MRPL45, MRPL46, MRPS11, MRPS14, MRPS21, MRPS23, MRTO4, MST1R, MTCL1, MTFMT, MTHFSD, MTMR11, MTMR9, MTRFR, MTSS2, MUSTN1, MYCBP2, MYH1, MYH2, MYH4, MYH8, MYL3, MYPN, MYT1, NADK, NAGK, NAMPT, NANS, NBEAL2, NCAM2, NCAPD3, NCAPH, NCOA2, NCOA3, NCR3, NCR3LG1, NDUFS4, NDUFV3, NF1, NFASC, NFXL1, NGEF, NGLY1, NINL, NIPAL4, NISCH, NKAIN1, NLRP2, NMRK2, NMUR1, NOS2, NOX4, NPAS4, NPB, NPHS2, NPIPB4, NPPC, NQO1, NR1H3, NRG4, NRSN2, NSG2, NSL1, NT5DC2, NTMT1, NUCLEOLIN, NUDT21, NUDT6, NXN, NYAP1, OAF, OCLN, OGFOD2, OLFML2B, OMG, OPA3, OPN3, OPRD1, OPRL1, OR10A6, OR10G7, OR10S1, OR11A1, OR11H4, OR13D1, OR2C3, OR2G3, OR2H1, OR2L13, OR2L3, OR4F17, OR4M2, OR4N2, OR4S1, OR51V1, OR52A1, OR52H1, OR5AR1, OR5AU1, OR5P2, OR5V1, OR7A10, OR7G1, OR8S1, OSBPL2, OSTM1, OTUD7B, OVCH1, OVOL1, OVOL2, OXSM, P2RX5, P2RY6, PACSIN3, PAFAH1B2, PALS1, PARVB, PAX5, PBX4, PCGF2, PCSK7, PDE1A, PDE4A, PDGFA, PDGFC, PDIA2, PDLIM4, PER1, PFKM, PGAP6, PHF2, PHF7, PHKG2, PIAS4, PID1, PIEZO1, PIGN, PIK3R3, PIK3R4, PILRA, PILRB, PITPNM2, PLA2G2A, PLA2G4B, PLA2G4E, PLAC8L1, PLAGL2, PLBD1, PLCG1, PLCXD3, PLEKHG1, PLIN2, PLOD2, PLOD3, PMF1, PMF1-BGLAP, PNLIPRP1, PNMA8A, PNMA8B, PNP, POC1B-GALNT4, POLH, POLQ, POLR1A, POLR1C, POLR2G, POLR2H, POM121L2, PON2, POU2F2, POU2F3, PPCDC, PPFIBP2, PPIP5K2, PPM1M, PPP1R9B, PPP4C, PPP4R1, PPP6R1, PRAG1, PRCC, PRDM11, PRDM15, PRDM5, PRKCI, PRMT8, PROK2, PROKR2, PRORP, PRPF3, PRPF38B, PRR7, PRRC2C, PRSS50, PRUNE1, PSD3, PSKH2, PSMG1, PSMG4, PSTPIP1, PTBP1, PTBP3, PTGDR2, PTH1R, PTP4A3, PTPN13, PTPN23, PUM2, PXYLP1, PYDC1, PYDC2, PYGB, PYGO2, PYROXD1, QRICH2, R3HDM1, RAB11A, RAB11FIP2, RAB11FIP4, RAB3GAP1, RAB6B, RABGAP1L, RABGGTA, RALBP1, RAMP3, RAPGEF6, RAPSN, RASL12, RBL2, RBM14-RBM4, RBM4, RBM4B, RBM5, RBM6, RCAN2, RCN2, RDH14, RDM1, REEP5, RERE, REV3L, RFESD, RFTN2, RFX3, RGMB, RGPD3, RGS21, RHOT2, RIBC2, RIMOC1, RIN2, RIOK2, RNASEH2C, RNF123, RNF40, ROPN1L, RPL13, RPL13A, RPL21, RPL23A, RPL26, RPL4, RPLP1, RPRD2, RRAGC, RRAGD, RRH, RSPH6A, RSPH9, RSPO4, RTN4IP1, RUSF1, RWDD2B, S1PR1, SACK1B, SAMD4B, SAMD5, SAMD9L, SAPCD1, SAXO1, SCAND1, SCAP, SCAPER, SCFD1, SCG5, SCGB3A2, SCN1B, SCN4A, SCYL1, SDC1, SEC13, SELENOO, SEMA3D, SEMA3F, SEMA3G, SENP1, SERPINA3, SERTM1, SETD2, SF3B1, SFRP5, SH2B2, SH2D2A, SH2D4A, SHISAL2A, SHPRH, SIDT2, SIGMAR1, SIK3, SIM1, SIPA1, SIRAL2, SIRPG, SIX4, SLBP, SLC12A9, SLC16A10, SLC1A1, SLC22A23, SLC22A4, SLC22A5, SLC22A7, SLC25A11, SLC25A23, SLC25A41, SLC25A44, SLC26A3, SLC26A7, SLC2A1, SLC35D1, SLC35E2B, SLC35H1, SLC37A3, SLC39A13, SLC45A3, SLC4A1AP, SLC51B, SLC5A3, SLC5A9, SLC60A2, SLC7A14, SLC9C2, SLMAP, SLX1A, SMC1B, SMIM19, SMNDC1, SNAI2, SNCG, SNORC, SNRNP200, SNRPB, SNRPE, SNX10, SNX20, SNX6, SOCS2, SOCS5, SORBS1, SOWAHB, SOX21, SPACA7, SPACDR, SPAG4, SPAM1, SPATA16, SPATA20, SPATA45, SPC25, SPDYE4, SPEF1, SPG21, SPG7, SPOCK3, SPP1, SRGAP3, SRP19, SRRT, SSH1, SSTR4, SSU72, ST3GAL4, ST6GAL2, STAB1, STARD6, STARD7, STAT6, STK25, SUDS3, SUGP2, SULT4A1, SUMF1, SV2A, SWAP70, SWSAP1, SYMPK, SYNPO, TAB1, TADA1, TAFA3, TAOK2, TAOK3, TARS2, TATDN2, TATDN3, TAX1BP3, TBK1, TBX20, TBX3, TBX6, TCF7L1, TCP10L, TENT2, TGFA, TGFBR2, TGFBRAP1, TGM1, THAP10, THBS2, THEM6, THPO, THSD7B, TIFA, TINAGL1, TJAP1, TLCD3B, TLR5, TLR9, TMEM115, TMEM129, TMEM131L, TMEM147, TMEM18, TMEM183A, TMEM184A, TMEM200C, TMEM213, TMEM219, TMEM240, TMEM253, TMEM266, TMEM278, TMEM50A, TMEM50B, TMEM69, TMEM95, TMIE, TMPPE, TMTC4, TNFRSF11A, TNFRSF19, TNFRSF4, TNIP3, TNK1, TNNC1, TOB1, TOM1L2, TOP1, TOP2A, TOR1A, TOR1B, TOR3A, TOX4, TPK1, TPRKB, TRA2B, TRABD, TRAF3IP2, TRAIP, TRDMT1, TRIM14, TRIM29, TRIM72, TRIM77, TRMT44, TRMT5, TRPM7, TRPS1, TRPV6, TSC22D4, TSEN15, TSHZ2, TSLIG2, TSPAN1, TSPAN12, TSPAN5, TTC7B, TTC9B, TTLL10, TULP3, TUSC2, TWF2, TYMP, UACA, UBA6, UBA7, UBALD2, UBB, UBE2D3, UBE2O, UBE2Q2, UBTF, UCHL3, UCP2, UFSP1, UGT2A1, UGT2A2, UMOD, UQCC1, UQCC2, UROS, USP1, USP16, USP50, USP7, USP8, VAC14, VAMP2, VCAM1, VCL, VGF, VLDLR, VPS25, VPS26B, VPS50, VRK3, WDR19, WDR24, WDR4, WDR75, WDR82, WDR87, WDR90, WIF1, WIPF3, WNK4, WNT3, XPNPEP1, XPO5, XPOT, XRCC3, YIPF1, YIPF3, YKT6, YPEL3, YWHAB, YWHAE, YWHAH, YWHAZ, ZBED8, ZBTB3, ZCRB1, ZCWPW1, ZDBF2, ZDHHC13, ZDHHC23, ZFP30, ZFP69B, ZFYVE27, ZFYVE28, ZHX1, ZHX3, ZIK1, ZMYND10, ZNF10, ZNF100, ZNF132, ZNF140, ZNF202, ZNF207, ZNF229, ZNF24, ZNF268, ZNF280A, ZNF318, ZNF324, ZNF331, ZNF385D, ZNF396, ZNF397, ZNF433, ZNF473, ZNF519, ZNF540, ZNF570, ZNF571, ZNF573, ZNF607, ZNF613, ZNF616, ZNF641, ZNF71, ZNF74, ZNF793, ZNF816, ZNF830, ZNF878, ZNF891, ZNHIT1, ZNRD2, ZNRF4, ZRANB3, ZSCAN30, ZWILCH
